Paper: PMC8363458
Source: Rummagene, which extracts columns of genes from supplementary tables. Genes are given as human symbols even where the study used another organism, and not in the table's order.

Column: BMRI2021-8357585.nxml--Genes
Caption: CD1C, NRP1, ITGAX, GATA3, STAT6, STAT5A, BCL6, STAT3, FOXP3, PDCD1, CTLA4, HAVCR2, and GZMB (**Table 2**)  Correlation analysis between CD163 and gene biomarkers of immune cells in GBMTCGACorCD8+ T cellCD8BT cell (general)CD3ECD2B cellCD79AMonocyteCD115 (CSF1R)TAMCD68IL10M1 macrophageIRF5COX2 (PTGS2)M2 macrophageMS4A4ANeutrophilsCD11b (ITGAM)CCR7Natural killer cellKIR2DL3KIR2DL4KIR3DL1KIR3DL2KIR3DL3KIR2DS4Dendritic cellHLA-DQB1HLA-DRAHLA-DPA1BDCA-1 (CD1C)BDCA-4 (NRP1)CD11c (ITGAX)Th1STAT4STAT1IFN-g (IFNG)TNF-a (TNF)Th2STAT6STAT5AIL13TfhIL21Th17IL17ATregCCR8STAT5BTGFb (TGFB1)T cell exhaustionCTLA4LAG3TIM-3 (HAVCR2)GZMB
Genes (24): PIMREG, AURKB, CHI3L2, NUSAP1, ANXA1, NRGN, KIFC1, SAA1, CD163, SV2B, SNCB, PI3, MMP9, TOP2A, CHGA, CREG2, VSNL1, SULT4A1, TGFBI, F2R, PDPN, CPLX2, PACSIN1, SLC12A5

Column: BMRI2021-8357585.nxml--Immune_cells
Genes (31): CCR8, CD3E, MS4A4A, KIR2DL3, IL10, STAT5A, IL17A, LAG3, STAT1, KIR2DL4, CTLA4, STAT4, CD2, HLA-DQB1, CCR7, KIR3DL1, HLA-DRA, KIR3DL3, IL21, KIR3DL2, HLA-DPA1, IRF5, STAT5B, CD68, GZMB, KIR2DS4, IL13, STAT6, CD79A, CD8B, STIM1
